Paper: PMC8160299
Source: Rummagene, which extracts columns of genes from supplementary tables. Genes are given as human symbols even where the study used another organism, and not in the table's order.

Column: Table_2.xlsx-Sheet1-Unnamed_3
Caption: in microglia cultured ex vivo for 1 or 7 days ( Figure 2 and **Supplementary Table 2**)  Click here for additional data file
Genes (394): ACKR1 ACKR2 ACKR3 ACKR4 ACKR5 ADCYAP1R1 ADGRA1 ADGRA2 ADGRA3 ADGRB1 ADGRB2 ADGRB3 ADGRD1 ADGRD2 ADGRE1 ADGRE2 ADGRE3 ADGRE5 ADGRF1 ADGRF3 ADGRF4 ADGRF5 ADGRG1 ADGRG2 ADGRG3 ADGRG4 ADGRG5 ADGRG6 ADGRG7 ADGRL1 ADGRL2 ADGRL3 ADGRL4 ADGRV1 ADORA1 ADORA2A ADORA2B ADORA3 ADRA1A ADRA1B ADRA1D ADRA2A ADRA2B ADRA2C ADRB1 ADRB2 ADRB3 AGTR1 AGTR2 APLNR ARRB1 ARRB2 AVPR1A AVPR1B AVPR2 BDKRB1 BDKRB2 BRS3 C3AR1 C5AR1 C5AR2 CALCR CALCRL CASR CCKAR CCKBR CCR1 CCR10 CCR2 CCR3 CCR4 CCR5 CCR6 CCR7 CCR8 CCR9 CCRL2 CELSR1 CELSR2 CELSR3 CHRM1 CHRM2 CHRM3 CHRM4 CHRM5 CMKLR1 CMKLR2 CNR1 CNR2 CRHR1 CRHR2 CX3CR1 CXCR1 CXCR2 CXCR3 CXCR4 CXCR5 CXCR6 CYSLTR1 CYSLTR2 DRD1 DRD2 DRD3 DRD4 DRD5 EDNRA EDNRB F2R F2RL1 F2RL2 F2RL3 FFAR1 FFAR2 FFAR3 FFAR4 FPR1 FPR2 FPR3 FSHR FZD1 FZD10 FZD2 FZD3 FZD4 FZD5 FZD6 FZD7 FZD8 FZD9 GABBR1 GABBR2 GALR1 GALR2 GALR3 GCGR GHRHR GHSR GIPR GLP1R GLP2R GNA11 GNA12 GNA13 GNA14 GNA15 GNAI1 GNAI2 GNAI3 GNAL GNAO1 GNAQ GNAS GNAT1 GNAT2 GNAT3 GNAZ GNRHR GPBAR1 GPER1 GPR101 GPR107 GPR119 GPR12 GPR132 GPR135 GPR137 GPR139 GPR141 GPR142 GPR143 GPR146 GPR148 GPR149 GPR15 GPR150 GPR151 GPR152 GPR153 GPR155 GPR156 GPR157 GPR158 GPR160 GPR161 GPR162 GPR17 GPR171 GPR173 GPR174 GPR176 GPR179 GPR18 GPR183 GPR19 GPR20 GPR21 GPR22 GPR25 GPR26 GPR27 GPR3 GPR31 GPR32 GPR33 GPR34 GPR35 GPR37 GPR37L1 GPR39 GPR4 GPR42 GPR45 GPR50 GPR52 GPR55 GPR6 GPR61 GPR62 GPR63 GPR65 GPR68 GPR75 GPR78 GPR82 GPR83 GPR84 GPR85 GPR87 GPR88 GPRC5A GPRC5B GPRC5C GPRC5D GPRC6A GRK1 GRK2 GRK3 GRK4 GRK5 GRK6 GRK7 GRM1 GRM2 GRM3 GRM4 GRM5 GRM6 GRM7 GRM8 GRPR HCAR1 HCAR2 HCAR3 HCRTR1 HCRTR2 HRH1 HRH2 HRH3 HRH4 HTR1A HTR1B HTR1D HTR1E HTR1F HTR2A HTR2B HTR2C HTR4 HTR5A HTR6 HTR7 KISS1R LGR4 LGR5 LGR6 LHCGR LPAR1 LPAR2 LPAR3 LPAR4 LPAR5 LPAR6 LTB4R LTB4R2 MAS1 MAS1L MC1R MC2R MC3R MC4R MC5R MCHR1 MCHR2 MLNR MRGPRD MRGPRE MRGPRF MRGPRG MRGPRX1 MRGPRX2 MRGPRX3 MRGPRX4 MTNR1A MTNR1B NMBR NMUR1 NMUR2 NPBWR1 NPBWR2 NPFFR1 NPFFR2 NPSR1 NPY1R NPY2R NPY4R NPY5R NTSR1 NTSR2 OPN1LW OPN1MW OPN1SW OPN3 OPN4 OPN5 OPRD1 OPRK1 OPRL1 OPRM1 OXER1 OXGR1 OXTR P2RY1 P2RY10 P2RY11 P2RY12 P2RY13 P2RY14 P2RY2 P2RY4 P2RY6 P2RY8 PRLHR PROKR1 PROKR2 PTAFR PTGDR PTGDR2 PTGER1 PTGER2 PTGER3 PTGER4 PTGFR PTGIR PTH1R PTH2R QRFPR RHO RXFP1 RXFP2 RXFP3 RXFP4 S1PR1 S1PR2 S1PR3 S1PR4 S1PR5 SCTR SMO SSTR1 SSTR2 SSTR3 SSTR4 SSTR5 SUCNR1 TAAR1 TAAR2 TAAR5 TAAR6 TAAR8 TAAR9 TACR1 TACR2 TACR3 TAS1R1 TAS1R2 TAS1R3 TBXA2R TPRA1 TRHR TSHR UTS2R VIPR1 VIPR2 XCR1

Column: Table_2.xlsx-Sheet1-Unnamed_4
Caption: in microglia cultured ex vivo for 1 or 7 days ( Figure 2 and **Supplementary Table 2**)  Click here for additional data file
Genes (42): ACKR1 ACKR3 ADGRA1 ADGRA2 ADGRA3 ADGRB1 ADGRB2 ADGRB3 ADGRD1 ADGRD2 ADGRE1 ADGRE2 ADGRE3 ADGRF1 ADGRF3 ADGRF4 ADGRF5 ADGRG1 ADGRG2 ADGRG3 ADGRG4 ADGRG5 ADGRG6 ADGRG7 ADGRL1 ADGRL2 ADGRL3 ADGRL4 ADGRV1 C5AR2 DRD1 FFAR4 GNA11 GNAI2 GNAS GPR33 GPR42 GRK2 GRK3 HCAR1 HCAR2 PTGDR2
